Paper: PMC7054014
Source: Rummagene, which extracts columns of genes from supplementary tables. Genes are given as human symbols even where the study used another organism, and not in the table's order.

Column: 735.nxml--Human_standard_name
Caption: cDNAs that rescue the chemical sensitivity and/or CIN defects of 20 nonessential yeast mutants (**Table 1**)  Human genes that complement nonessential yeast deletion mutantsPPP2R1AMECRAK2SHFM1PFDN2PDXKUBE2BVBP1RRM2RPL34ASF1BPOLR2DFEN1CDC73PFDN5ERCC1H2AFZALG6ERCC4TBCC
Genes (19): AK2, ALG6, ASF1B, CDC73, ERCC1, ERCC4, FEN1, H2AZ1, MECR, PDXK, PFDN2, PFDN5, POLR2D, PPP2R1A, RPL34, RRM2, TBCC, UBE2B, VBP1
